Paper: PMC12581821 (part 2 of 3)
Gene lists read by software from the paper's tables and supplementary files (Rummagene). Names were converted to human gene symbols, whatever the organism studied; row order is not kept.

Column: supplementary_file_5_predicted_targets_gggenome_ddaf153.xlsx-HTT-AON-Gene_name
Genes (259): ABI3BP, ACER3, ACSS2, ADAMTS7, AFF3, AGBL4, AGO2, AGPAT4, AHNAK, ANAPC10, ANK3, ANKS1B, AP1B1, ARHGAP18, ARHGAP6, ARHGEF11, ARHGEF3, ARMCX4, ARMH4, ARNT2, ASAP1, ATP9A, ATP9B, ATRN, AUTS2, BCOR, BFSP1, BIN1, BMP2K, BMPR1B, BTN3A2, BTN3A3, C10orf67, C19orf47, C20orf203, CACNA2D3, CAMTA1, CARMIL1, CASK, CASZ1, CCDC148, CCDC93, CCSER1, CD3D, CD44, CD5, CDC42BPA, CDK13, CEACAM18, CFAP206, CFAP210, CHD4, CIMAP2, CMKLR1, CNOT4, CNTN5, CNTNAP5, COG8, COL23A1, COL4A1, COL4A5, COP1, CPNE8, CRB1, CRIM1, CSMD2, CSMD3, CTNNA3, CUX1, DAAM1, DCLK1, DEPTOR, DGKB, DIAPH2, DIS3L2, DNAH7, DOCK3, DPY19L2, DSC1, DTX1, DYNAP, DZIP1L, E2F5, EFNB2, EHF, EHMT1, EIPR1, ENOX2, EPB41L2, ERCC6L2, EVC, EYS, FAAH2, FAM107A, FAM107B, FAM151B, FAM184A, FBXO7, FGF13, FGF14, FGGY, FHOD3, FNIP1, FOXO3, FOXO3B, FOXP1, GABBR2, GALNT17, GANAB, GLIS3, GLP2R, GNE, GPC6, GPHN, GPM6A, GPR158, GPRIN3, GRIN2A, GRK5, GRM1, GTF2A1, GUCY1A2, HDAC4, HDAC9, HDX, HECW1, HTR4, HTT, INTS3, INTS9, IP6K1, IQCM, ITGAV, KCNJ9, KCNMB1, KIAA1217, KIRREL1, KIRREL3, LARP6, LHFPL3, LHFPL4, LMO7, LRP1B, LYST, LZTS1, MAGEB1, MAML3, MAN1B1, MBNL1, MED12L, MMP16, MOB3A, MRTFA, MTUS2, MUC16, MYBL1, NAA11, NBEA, NBN, NCALD, NCAPH, NCEH1, NCKAP5, NELL2, NF1, NGFR, NHERF1, NRXN3, NUP98, OLFML2B, OPCML, OTOG, PAXIP1, PCSK5, PDE1A, PDE4D, PDF, PDLIM5, PGCKA1, PHF6, PKIB, PLCL2, PLS3, PLXNA2, POU2F3, PPP2R2B, PRKG1, PRKN, PROCR, PRXL2A, PSMD10, PSMD11, PTPN13, PTPN14, PYROXD1, RABGAP1, RASAL2, RGS6, RNF123, RNFT2, RPL31, RSF1, RSPO2, SAMTOR, SBNO2, SCGB2B2, SCML2, SCUBE1, SEM1, SEPTIN4, SHANK2, SLC24A2, SLC38A5, SLC39A9, SLCO1A2, SLIT1, SNAP25, SORCS1, SORD, SPAG16, SPATA13, SRP54, STK33, SUCLG1, SYNE2, TAFA2, TAOK1, TAPBP, TBC1D1, TBC1D8, TCERG1, TEF, TENM4, TMEM132B, TMEM67, TMOD3, TOP6BL, TRIO, TSPAN14, TTLL5, TXNRD1, UGT2B15, UNC5C, USH2A, USP49, WDR1, WDR37, WIZ, ZBED6, ZBTB43, ZC3H11A, ZFAT, ZFHX3, ZFYVE28, ZFYVE9, ZHX2, ZMIZ1, ZNF248, ZSWIM5

Column: supplementary_file_5_predicted_targets_gggenome_ddaf153.xlsx-Scrambled_AON2-Gene_name
Genes (185): ADAMTS12, ADAMTS2, ADCY3, AGTPBP1, AHI1, AK7, AMMECR1, ANK2, ANO10, APBA1, ARMCX5-GPRASP2, ATP6V1H, ATXN1, ATXN7L1, B3GALNT2, BAALC, BAZ2B, BCAS2, BCAS4, BDH1, BRCA2, C1orf21, CA3, CALU, CC2D2A, CCDC171, CCDC88A, CDHR1, CDIN1, CELF4, CENPE, CENPW, CEP120, CFAP54, CLYBL, CNDP1, CNOT10, CNPY1, CNTNAP2, COL19A1, COL24A1, CPED1, CSNK1A1, DENND2B, DENND5B, DMD, DNAI3, DPP10, EDNRA, ELP1, EML6, EXOC7, EYA2, FAM221B, FAT3, FBF1, FMN1, FRMD4A, FZD10, GABBR2, GABRG3, GALNT13, GLIS1, GNAZ, GPRASP3, HERC2, HIGD1A, HORMAD1, HS2ST1, HSF2BP, HTR5A, HUWE1, IHO1, IL5RA, INO80C, INSC, IRGM, ISM1, JAM3, KATNAL2, KCNH7, KCNMA1, KCNQ5, KHDRBS3, KIF26B, KLHL2, LARP4, LHFPL3, LIX1, LPCAT2, LRBA, LRP6, MAMLD1, MAP3K14, MAPDA, MATN2, MCTP1, MCUB, MDGA2, MRC1, MYO3B, MYRFL, NAA40, NBDY, NCOA1, NDUFAF2, NFIB, NLGN4X, NPAS3, NRG1, NRXN3, NSD3, NSMCE2, NXPE4, OSBPL3, PARD3B, PAX7, PCNX2, PDE10A, PDE11A, PGR, PKIB, PLAGL2, PMS1, PNKD, PPFIA2, PPP1R3A, PPP6R2, PRKCH, PTPRN2, RAB31, RAB3GAP2, RABGAP1L, RAD51, RAPGEF5, RBMS1, REEP1, RNF141, RNF43, RPS6KC1, RUNX2, SDK1, SGCZ, SGSM3, SLC20A2, SLC2A13, SLC35F1, SLC6A1, SLC6A17, SLC9A7, SLC9A9, SMC5, SNX24, SPATS2L, SPCS2, SPDYE12, SPECC1, STAU2, STS, STXBP5L, SYNE1, TACR3, TBC1D7, TBC1D7-LOC100130357, TEX36, THADA, TIAM1, TMEM123, TMEM255A, TMOD1, TRIM24, TRPM3, TTC23, TTC29, UNC5C, USP14, WASF1, WASL, WDFY1, WDR62, WWC2, ZFHX3, ZKSCAN2, ZNF536, ZNF660-ZNF197

Column: supplementary_file_5_predicted_targets_gggenome_ddaf153.xlsx-ATXN3-AON2-Gene_name
Genes (707): ABCA8, ABHD18, ABLIM1, ACER3, ACOXL, ACSM3, ACTL8, ACTR3C, ADAM18, ADAMTS12, ADAMTS2, ADAMTS6, ADAMTSL3, ADCY8, ADGB, ADGRG6, ADGRL2, ADK, AFAP1, AIG1, AK5, AKAIN1, AKAP5, AKNA, ALG13, ALK, ANAPC10, ANK3, ANKRD36, ANKRD36B, ANKRD36C, ANKRD44, ANKRD55, ANKS1B, ANKS4B, ANO3, ANO6, AP2A2, APBA1, AQP9, ARAP2, ARFIP1, ARHGAP23, ARHGAP32, ARHGAP44, ARHGEF3, ARHGEF9, ARID3B, ARMC9, ARMCX5-GPRASP2, ASAP1, ASB2, ASCC1, ASCC3, ASPN, ASTN1, ASXL2, ATF7IP, ATP10B, ATP2B3, ATP2C1, ATP8A2, ATRNL1, ATXN1, ATXN3, AUTS2, AZIN2, BABAM2, BAIAP2L1, BANP, BBS9, BCAR3, BCL7A, BEAN1, BICC1, BICRAL, BLTP1, BMPR1A, BTNL3, BTRC, C2orf80, C8orf34, C9orf85, CA10, CACNA1C, CACNA1D, CACNB2, CACNB4, CACNG2, CADM1, CADPS2, CAGE1, CAMKMT, CAMTA1, CAPN3, CC2D2B, CCDC102B, CCDC134, CCDC141, CCDC170, CCDC192, CCSER1, CCT5, CD36, CD99L2, CDC42BPA, CDH13, CDH18, CDH20, CDH4, CDKAL1, CDKN3, CELF2, CEP128, CES5A, CHRM3, CHRNA9, CILK1, CIZ1, CMSS1, CNKSR2, CNN3, CNOT1, CNTN5, CNTNAP2, COA1, COCH, COL4A5, COQ5, CPED1, CPSF2, CR1, CRB1, CRLS1, CSMD1, CSMD3, CSNK2A2IP, CTDSPL, CTNNA2, CTNNA3, CTNND2, CUX1, CUX2, CXADR, CXCL13, CXXC4, CYP2C9, CYSTM1, DAB1, DCAF8, DCAF8L2, DCC, DCDC1, DGKB, DGKH, DGKI, DGKK, DHRS4L2, DHRS7B, DHX35, DISC1, DLG2, DMXL1, DNAH11, DNAH6, DNAH9, DNAJC1, DNAJC3, DNHD1, DNMT3B, DOCK4, DOCK8, DPP10, DPY19L2, DPYS, DSCAM, DSPP, DTNBP1, DYM, DYNC1H1, DZIP1, EBAG9, EBF1, EEFSEC, EFHB, EGF, EHMT1, EML6, ENPEP, ENPP1, ENPP6, ENTPD1, ENTPD7, EPC2, EPHA5, EPHA6, EPHB1, ERC1, ESRP1, EXOC4, EXOC6B, EXT2, EYA4, EYS, FABP6, FAM184A, FAM193A, FAM227B, FARS2, FBN2, FBXL17, FBXL7, FBXO22, FEM1A, FER, FEZ1, FGGY, FHIT, FHOD1, FLT3, FMN1, FOCAD, FOLR1, FOXN3, FOXP2, FREM1, FRMD6, FUT8, FYB1, FYB2, FYN, GABPA, GABRB2, GALNT13, GALNT17, GALNT3, GCK, GCNT4, GCNT7, GIGYF2, GIMAP1-GIMAP5, GLCCI1, GLI2, GLIS3, GMDS, GNA14, GNAS, GPC3, GPC6, GPR12, GPR176, GRAMD1B, GRIA3, GRIA4, GRID1, GRID2, GRIK2, GRIK4, GRM7, GSE1, GSG1L, GYPC, HAL, HAO2, HEATR6, HIPK2, HMGCLL1, HPSE2, HYDIN, IFT43, IKZF2, IL12RB2, IL17RD, IL1R1, IL1RAPL1, IL2, IL27RA, IMMP2L, INSYN2B, INTS1, IQCJ, IQCJ-SCHIP1, IQSEC3, ITGAL, ITGB3BP, ITIH2, ITIH6, ITPKC, ITPR2, ITSN2, IWS1, JADE3, JAG1, KALRN, KATNIP, KCNAB1, KCNB2, KCND2, KCNH1, KCNH7, KCNN3, KCNQ5, KIAA0232, KIAA0319, KIAA0825, KIAA1549L, KIF11, KIF1B, KIF26B, KIF6, KIRREL3, KLHL29, KLHL32, KLHL6, KLHL8, KLRB1, KMT2D, KNG1, KNL1, KRT14, KSR2, LAMA2, LAMA3, LAMC1, LARP1B, LCE7A, LCLAT1, LCOR, LGR5, LIN28B, LIN7A, LINC02210-CRHR1, LINGO2, LMO4, LOXL1, LPP, LRMDA, LRP8, LRRC14B, LRRTM3, MACC1, MAD1L1, MAG, MAGI2, MAGI3, MAML2, MAML3, MAN1C1, MAOB, MAP2, MAP3K20, MAPK4, MATR3, MBD5, MCC, MCTP1, MDGA2, MED15, MED31, MEGF11, MEIS2, MGAT4A, MGAT4C, MGST1, MIA2, MID2, MINDY4, MINK1, MLLT10, MMP17, MMP24, MORC1, MPPED2, MRAP2, MRPL44, MRPS27, MSI2, MTCL3, MTHFD1, MTRFR, MTUS2, MYLK4, MYO1B, MYO3B, MYO6, MYOCD, MYRFL, NAALADL2, NALF1, NARS2, NAV2, NCALD, NCOA2, NCS1, NDUFA13, NEK1, NELL1, NFASC, NHS, NKAIN2, NLGN1, NLK, NOC2L, NOSTRIN, NOTO, NOX1, NPAS3, NPIPA8, NR2C1, NR5A2, NRG3, NRK, NRP2, NRXN3, NSL1, NUMB, NXPH1, NYAP2, OCA2, OCSTAMP, OOSP2, OPA3, OPHN1, OR3A2, OR6B3, OR7C1, OTUD7A, OVCH2, PACRG, PAGR1, PALM2AKAP2, PARD3, PARP11, PARP14, PATJ, PAXIP1, PBX1, PCCA, PCDH11Y, PCDH15, PCDH19, PCLO, PDE1C, PDE4B, PDE4D, PDE6A, PDE6C, PDGFC, PDZD2, PEMT, PEX14, PEX6, PFKFB1, PHACTR1, PHC3, PHF12, PHF21B, PIEZO2, PIGN, PITPNM2, PIWIL2, PKD1, PKHD1, PLCB1, PLEKHG7, PLEKHM3, PLOD2, PLPPR1, PLXNA4, PNLIPRP3, POLR3B, POPDC1, POU3F2, PPARGC1A, PPFIA2, PPP1R12B, PPP2R2B, PPP2R5C, PRDM16, PRIM2, PRKAG2, PRKCB, PRKD1, PRMT9, PROX2, PRUNE2, PSMA1, PSMB3, PTCHD1, PTGS1, PTPN2, PTPN20, PTPN5, PTPRD, PTPRE, PTPRM, PTPRR, PUM2, PURA, PXDNL, R3HDM1, R3HDM2, RAB10, RAB11FIP4, RAB31, RABEPK, RABGAP1L, RAD51B, RARB, RASGRF1, RB1CC1, RBFOX1, RBFOX3, RBMS1, RCSD1, RDH12, REDIC1, REEP1, RELN, RENBP, RERGL, RGS5, RGS7, RILPL2, RIMBP2, RIMS1, RNASEH2B, RNF103-CHMP3, RNF180, RNF214, RNLS, ROBO2, RORA, ROS1, RPAP2, RPGR, RPS6KA2, RPS6KA3, RPTOR, RRM1, RRN3, RSAD1, RSF1, RTF1, RTN1, RUFY3, RUSC2, SACM1L, SAMTOR, SATB1, SCAPER, SCGB2B2, SDC2, SDK1, SEC14L3, SEC31B, SEMA3A, SEMA4A, SEMA6D, SERINC5, SETD6, SGCG, SH3GL1, SH3KBP1, SHISA6, SHQ1, SIM1, SIPA1L2, SLAMF1, SLC14A2, SLC15A3, SLC1A2, SLC1A3, SLC22A23, SLC24A3, SLC25A21, SLC30A8, SLC35C1, SLC35F5, SLC36A3, SLC39A9, SLC49A4, SLC4A5, SLC4A7, SLC8B1, SLC9A9, SLIT2, SMC1B, SMG1, SNAP91, SNX16, SNX29, SNX3, SORCS1, SORCS2, SOS2, SOX13, SOX5, SP100, SP3, SPAG16, SPAG17, SPEN, SPTAN1, SPTLC3, SRGAP2, SRGAP2B, SRGAP2C, SRPX, SSH2, STAT4, STAT5B, STAU2, STIM1, STK33, STPG2, STS, STYXL2, SUGCT, SUPT20H, SV2C, SYCP3, SYNPO2, SYT2, TACC2, TAT, TBCA, TCERG1L, TCN1, TDP2, TEK, TENM2, TENM3, TEX29, TG, TGFBR1, TGFBR3, THRB, THSD7B, TJP1, TMC5, TMCC3, TMEM117, TMEM132C, TMEM229B, TMPRSS9, TNFRSF19, TNKS, TNNI1, TNR, TNRC6B, TNS1, TNS4, TOP2B, TPM1, TPR, TPX2, TRABD2B, TRANK1, TRAPPC3L, TRAPPC9, TRIM66, TRIO, TRMU, TRPC5, TRPC7, TSEN15, TSHZ2, TSPAN18, TSPAN3, TSPEAR, U2AF2, UBE2E2, UBE2F, UGGT2, ULK4, UMAD1, USP30, USP8, VPS13B, VPS37C, VPS8, VWC2L, WDR27, WDR64, WDR7, WWC1, XKR4, ZAN, ZBTB20, ZBTB38, ZC3H12B, ZFHX3, ZFHX4, ZFP1, ZFPM2, ZNF20, ZNF365, ZNF385D, ZNF547, ZNF551, ZNF609, ZNF664-RFLNA, ZNF717, ZNF766, ZNF850, ZRANB3

Column: supplementary_file_8_differential_splicing_events_c1_2-c2_ddaf153.xlsx-C1_2_ATXN3-AON-gene_id; supplementary_file_8_differential_splicing_events_c1_2-c2_ddaf153.xlsx-C1_2_ATXN3-AON-gene_symbol
Genes (277): AAMP, ACAP3, ACLY, ACTR3, AKAP13, AKNA, ANK3, ANKRD50, ANKS3, AP1G2, APBA2, APBB1, APLP1, ARHGAP33, ARHGEF10L, ARID1A, ARRB2, ASPH, ATG13, ATG3, ATRX, ATXN2L, AUTS2, BAHCC1, BAP1, BBS7, BCLAF1, BECN1, BLTP1, CADM3, CAMLG, CBARP, CBY1, CCDC88A, CCT7, CD63, CDK11B, CELF3, CELSR3, CEP170B, CFAP298, CHD9, CIAO1, CLK1, CLSTN3, COL7A1, COPS7A, COQ9, CPSF7, CSNK1D, CUL1, CYRIB, DACT3, DAPK1, DCAF15, DCLK2, DCUN1D5, DDX3X, DENND4B, DGUOK, DMPK, DNALI1, DROSHA, DST, E2F4, EHMT2, EIF4B, EIF4G3, ERBB2, ERC1, EXOC7, FHOD3, FLOT1, FRYL, FUS, FXYD6, GAK, GFM2, GIGYF1, GIGYF2, GLI3, GLOD4, GLYR1, GMPR2, GNB1, GOLGA3, GRIA4, GRIPAP1, GSE1, GTF2I, HERC1, HERC2, HIBCH, HNRNPD, HNRNPH1, HNRNPH3, HNRNPU, HSPA13, HUWE1, HYOU1, ING3, INIP, IQSEC1, ITGB1BP1, KALRN, KCTD3, KIAA1191, KIRREL2, KLHL18, LAMP1, LRRC41, LSM14A, LSS, LYRM1, MADD, MAP4K4, MAP7D1, MARK2, MARK3, MAU2, MCAM, MCM3AP, MED13L, MED8, MEIS1, METTL17, MIDN, MINK1, MIOS, MLLT3, MPRIP, MRPS18B, MTHFR, NAP1L1, NAV2, NAXE, NCOA6, NECAB2, NELFCD, NFYC, NOLC1, NPIPA1, NSUN2, NUCB1, NUP107, NUP54, OGDHL, OTUD5, PAM, PCBP2, PCM1, PEF1, PER1, PEX16, PHACTR3, PHF21A, PINX1, PLEKHJ1, PMPCB, PNISR, POLR3F, POM121, POMP, PPIE, PPP1R12C, PPP4R1, PPP6R3, PRKAR2B, PROSER1, PRPF8, PRRC2C, PSD, PSMA4, PSMD3, PTBP1, PTBP2, PTK7, PTPRD, PUM2, PYCR2, R3HDM2, RAPGEF5, RBFOX2, RBM4B, RBM5, REPS1, RFC4, RFX4, RNF123, RNF2, RNF8, RNPS1, RPA2, RPS6KB1, RUSF1, SCAF1, SCAP, SDHAF2, SEC16A, SEC22B, SEC61A1, SECISBP2, SEMA5B, SEPHS1, SERTAD4, SF1, SF3A3, SF3B2, SGSM2, SH2B2, SIRT3, SLC2A4RG, SLC35A1, SMARCC2, SNAP91, SNRPN, SPECC1L, SPOUT1, SREK1, SRP14, SRSF4, SSBP3, ST6GALNAC5, STK11, STRN4, SUPT20H, SUPT6H, SYMPK, SYNRG, TAB2, TAC1, TAGLN3, TCF20, TENM2, TIAL1, TIMM17A, TIMM50, TLE3, TLN1, TMBIM6, TMEM242, TNIK, TNKS, TNRC6C, TOP2B, TRIM2, TRIM8, TRIO, TRIP12, TRO, TSC2, TSPO, TSR3, TSTD2, UBE2V1, ULK2, UNK, USP4, UTP6, VANGL2, VEZF1, VSTM2A, WASHC5, WBP1, WDR13, WNK1, XPC, YIPF2, ZMYM6, ZMYND8, ZNF280D, ZNF33A, ZNF33B, ZNF512, ZNF608, ZNF653, ZZEF1

Column: supplementary_file_8_differential_splicing_events_c1_2-c2_ddaf153.xlsx-C2_ATXN3-AON-gene_id
Genes (1752): AACS, AAMP, AARS1, AATF, ABCA1, ABCB8, ABCD4, ABCE1, ABCF3, ABI2, ACAA1, ACAD10, ACAD8, ACADVL, ACAP3, ACAT1, ACBD3, ACIN1, ACLY, ACO2, ACOX1, ACP1, ACSL3, ACTL6B, ACTN4, ACTR1A, ACTR3, ACTR8, ADAMTS9, ADAR, ADD1, ADD3, ADGRB2, ADGRL2, ADGRL3, ADISSP, AFF4, AGAP2, AGFG1, AGO1, AGO2, AGPAT4, AGTRAP, AHCTF1, AHCYL1, AJUBA, AK1, AKAP13, AKAP8, AKNA, AKR1A1, ALDH18A1, ALS2, ALYREF, AMBRA1, AMD1, AMFR, AMMECR1L, AMOTL1, AMPD2, ANAPC15, ANK2, ANK3, ANKFY1, ANKRD10, ANKRD12, ANKRD13D, ANKRD17, ANKRD52, ANKRD54, ANKS3, ANXA6, AP1G1, AP1G2, AP2A2, AP2M1, AP3B2, AP3D1, AP5Z1, APBA2, APBB1, APC, APC2, APEH, APH1A, APLP1, APLP2, APP, APPL1, ARAP1, AREL1, ARFGAP1, ARFGAP2, ARFGEF2, ARHGAP17, ARHGAP33, ARHGEF10L, ARHGEF11, ARHGEF12, ARHGEF2, ARID1A, ARID1B, ARID4B, ARIH1, ARIH2, ARL5B, ARL8A, ARNT2, ARPC1A, ARPC2, ARPC4, ARRB2, ARRDC3, ASAP2, ASCC2, ASH1L, ASNSD1, ASPSCR1, ASXL1, ATAD3A, ATAD3B, ATF3, ATG13, ATG16L1, ATG2A, ATG3, ATG4B, ATG9A, ATP13A1, ATP5F1B, ATP5F1D, ATP5MF, ATP5MJ, ATP5PB, ATP6V0A1, ATP6V1C1, ATP6V1D, ATP6V1H, ATRN, ATRX, ATXN2, ATXN2L, AUTS2, AVIL, BACH2, BAG3, BAG6, BAHCC1, BAIAP3, BANP, BAP1, BAZ1A, BAZ1B, BAZ2A, BBC3, BBIP1, BBX, BCAT2, BCCIP, BCL2L13, BCL7B, BCLAF1, BCOR, BCR, BECN1, BICRAL, BIRC2, BIRC6, BLOC1S6, BLTP1, BLVRB, BMS1, BORCS8, BPTF, BRD1, BRD4, BRD9, BRMS1, BRPF3, BRSK2, BSCL2, BSDC1, BTAF1, BTG3, BUB3, C10orf88, C11orf58, C2CD3, C2orf42, C6orf136, C6orf89, C8orf33, CA2, CAB39L, CABIN1, CACNA1C, CADM3, CALD1, CALU, CAMSAP1, CAMTA2, CANT1, CANX, CAPRIN1, CAPRIN2, CARMIL2, CARS1, CARS2, CASC3, CASD1, CASK, CBARP, CBX4, CBX6, CBY1, CCAR2, CCDC12, CCDC57, CCDC88A, CCDC9, CCDC93, CCM2, CCNDBP1, CCNG1, CCNK, CCNL1, CCP110, CCT3, CCT4, CCT6A, CCT7, CCT8, CD320, CD63, CD99, CDAN1, CDC16, CDC27, CDC42BPB, CDIPT, CDK11A, CDK11B, CDK17, CDK19, CDK7, CDK9, CDKN1A, CDR2L, CEBPG, CEBPZ, CELF2, CELF3, CELF5, CELSR2, CELSR3, CEP104, CEP120, CEP164, CEP170B, CEP250, CEP63, CEP85, CEP85L, CEP89, CEP95, CFAP298, CHCHD10, CHCHD3, CHD2, CHD3, CHD4, CHD6, CHD8, CHD9, CHERP, CHKA, CHKB, CHL1, CHMP4A, CHMP5, CHMP6, CHMP7, CHORDC1, CHUK, CIAO1, CIAO2B, CIAPIN1, CIART, CKAP2, CLASP1, CLASRP, CLCN6, CLCN7, CLEC16A, CLINT1, CLIP1, CLIP3, CLK1, CLN3, CLPTM1, CLPTM1L, CLSTN3, CLTB, CLTC, CMC2, CMIP, CNBP, CNEP1R1, CNIH1, CNN3, CNNM3, CNOT1, CNOT12, CNOT3, CNOT6, CNOT8, CNTROB, COL18A1, COL4A1, COL4A5, COL4A6, COL6A2, COL7A1, COPA, COPB1, COPE, COPG1, COPS2, COPS5, COPS7A, COQ6, COQ7, COQ9, CPNE1, CPSF1, CPSF6, CPSF7, CREBBP, CRELD1, CRTAP, CRTC2, CRY2, CSDE1, CSNK1D, CSPP1, CSTB, CTDNEP1, CTNNA1, CTNNB1, CTNNBL1, CTSL, CTTN, CUEDC1, CUL1, CUL2, CUL3, CUL4A, CUL7, CUL9, CWC25, CWF19L1, CYB5R1, CYFIP1, CYFIP2, DACT3, DAPK1, DBN1, DBNL, DCAF1, DCAF11, DCAF15, DCAF7, DCAF8, DCC, DCLK2, DCTN1, DCTN2, DCTN4, DCTN5, DCUN1D4, DCUN1D5, DDA1, DDAH1, DDAH2, DDIT3, DDX1, DDX11, DDX18, DDX23, DDX27, DDX39A, DDX39B, DDX3X, DDX46, DDX49, DDX55, DDX56, DENND4B, DERL2, DESI2, DGCR8, DGUOK, DHDDS, DHX16, DHX30, DHX33, DHX38, DHX9, DICER1, DIP2A, DIS3, DLGAP4, DMAP1, DMPK, DNAJB2, DNAJC2, DNAJC4, DNAJC5, DNALI1, DNER, DNMT1, DNMT3A, DNTTIP1, DNTTIP2, DOCK3, DOCK4, DOLPP1, DOP1A, DOT1L, DPH7, DPM1, DPP7, DPYSL2, DPYSL4, DRAP1, DROSHA, DST, DSTYK, DTNA, DTX3, DUS1L, DUS3L, DVL2, DYNC1H1, DYNC1I2, DYNC1LI2, DYNC2I1, DYNLL2, DZIP1, DZIP3, E2F4, EAF1, EDC4, EEA1, EEF1D, EEIG1, EFCAB14, EFNA3, EFS, EGLN2, EHMT1, EHMT2, EI24, EIF1B, EIF2A, EIF2B5, EIF2S3, EIF3A, EIF3D, EIF3E, EIF3I, EIF3M, EIF4A1, EIF4A2, EIF4B, EIF4G1, EIF4G3, EIF6, EIPR1, ELAPOR2, ELAVL1, ELMO1, ELOVL5, EMC2, EMC9, EML3, ENAH, ENC1, ENKUR, ENOPH1, ENOX1, ENTR1, EOLA2, EP300, EP400, EPB41L3, EPHA2, EPS8, ERBIN, ERC1, ERCC1, ERGIC3, ESYT2, ETF1, ETV4, EVL, EWSR1, EXOC1, EXOC5, EXOC7, FAM120A, FAM13B, FAM168B, FAM193A, FAM199X, FAM204A, FAM3A, FAM3C, FAN1, FANCG, FARP2, FARSA, FBH1, FBLN5, FBN3, FBRSL1, FBXL3, FBXO31, FBXW11, FBXW2, FCF1, FDXR, FECH, FEM1B, FGFR1, FKBP4, FLCN, FLNA, FLNC, FLOT1, FLYWCH1, FMNL3, FMR1, FN3KRP, FNBP1, FNBP1L, FNBP4, FOXK1, FOXRED1, FRY, FRYL, FTSJ3, FUBP1, FUBP3, FUNDC1, FUS, FXR1, FXYD6, G3BP1, GABRB3, GADD45A, GAK, GALNT2, GAPVD1, GAR1, GART, GATAD2A, GATAD2B, GATB, GATD1, GBA2, GBF1, GCLM, GCN1, GET4, GFER, GGA1, GGA2, GGNBP2, GGT7, GIGYF1, GIGYF2, GIT1, GLE1, GLOD4, GLUL, GMPR2, GNAS, GNB1, GNB2, GNB5, GNL1, GNL3, GOLGA1, GOLGA2, GOLGA3, GOLGB1, GOLIM4, GOLM2, GPAT4, GPATCH8, GPBP1, GPBP1L1, GPN1, GPNMB, GPR107, GPR108, GPRASP1, GPRC5B, GRIA1, GRIA2, GRIK5, GRINA, GRIPAP1, GRK2, GRN, GSE1, GSK3B, GTF2A2, GTF2F1, GTF2H1, GTF2H4, GTF2I, GTF2IRD1, GTF3C1, GTF3C6, GTPBP1, HACL2, HBEGF, HCFC1, HDAC4, HDAC5, HDLBP, HECTD1, HELZ, HERC1, HERC2, HEXA, HGS, HID1, HIF1A, HIP1R, HIRA, HLA-A, HLA-B, HLA-C, HLTF, HMCES, HMGCS1, HNRNPA1, HNRNPA3, HNRNPC, HNRNPD, HNRNPDL, HNRNPH1, HNRNPH3, HNRNPK, HNRNPU, HNRNPUL1, HNRNPUL2, HPF1, HPS4, HSF1, HSP90AA1, HSPA13, HSPA4L, HSPA9, HUS1, HUWE1, HYCC1, HYOU1, HYPK, IARS1, ICE2, ID4, IFRD1, IFT57, IGF1R, IGF2R, IL6ST, ILF2, ILKAP, IMPDH2, ING3, INIP, INO80, INPP5B, INPP5E, INPP5K, INPPL1, INTS3, IPO9, IQCE, IQCJ-SCHIP1, IQGAP1, IRF3, IRF9, ISYNA1, ITCH, ITGA7, IVNS1ABP, IWS1, JMJD1C, JMJD6, KALRN, KANSL1, KANSL2, KANSL3, KARS1, KAT2A, KAT5, KBTBD2, KCMF1, KCTD3, KDM5C, KDM6B, KEAP1, KHDC4, KHSRP, KIAA0753, KIAA1191, KIDINS220, KIF1A, KIF1B, KIF1C, KIF3C, KIF5A, KITLG, KLC2, KLC4, KLF3, KLHL18, KMT2A, KMT2B, KMT2C, KMT2D, KMT5B, KPTN, KRI1, KRR1, KRT10, KTN1, L1CAM, L3MBTL1, LAMB2, LAMP1, LAMTOR1, LAMTOR3, LAMTOR5, LARP1, LARP1B, LARP4B, LARS1, LARS2, LASP1, LATS1, LDB1, LDLR, LENG1, LENG8, LGALS1, LIFR, LIG1, LIMCH1, LIMK1, LMF2, LMNA, LMNB2, LOC728743, LRIG1, LRP1, LRP6, LRPPRC, LRRC41, LRRC42, LRRC47, LRRC49, LRRN1, LRWD1, LSM14A, LSS, LTAP1, LUC7L3, LYPLA2, LZTFL1, LZTR1, M6PR, MACF1, MACROH2A1, MAD1L1, MADD, MAGI1, MAGOHB, MAML1, MAN1B1, MAN2A2, MAN2C1, MAP3K10, MAP4K4, MAP4K5, MAP7D1, MAPK8IP3, MAPKBP1, MARCHF5, MARCHF7, MARK2, MARK3, MARS1, MAST1, MAST3, MAT2B, MATR3, MAU2, MAZ, MBD1, MBD6, MBTD1, MCCC1, MCF2L, MCFD2, MCM2, MCM3AP, MCRIP1, MCRS1, MDGA1, MDM2, MDN1, MED11, MED13L, MED21, MED23, MED25, MED8, MEF2D, MEGF8, MEIS1, MEST, METTL17, METTL25B, METTL2B, MGAT5B, MGRN1, MIB2, MICALL1, MIDN, MIEF1, MIER3, MINK1, MKKS, MKLN1, MKNK2, MKRN1, MLC1, MLF2, MLH1, MLLT1, MLLT3, MLX, MLXIP, MMS19, MOK, MON2, MORF4L2, MPDZ, MPRIP, MRC2, MROH1, MRPL20, MRPL47, MRPS18A, MRPS18B, MRPS18C, MRPS2, MRTFA, MRTO4, MSI1, MSL1, MSMO1, MTA1, MTA2, MTDH, MTHFR, MTMR14, MTMR3, MTOR, MTSS1, MTSS2, MYCBP2, MYH10, MYO18A, MYO5A, MYT1, NAA20, NAA60, NADK, NADSYN1, NAP1L1, NAV1, NAV2, NAXD, NAXE, NBR1, NCAM1, NCAPH2, NCDN, NCKIPSD, NCOA2, NCOA4, NCOA6, NCOR2, NDEL1, NDUFAF3, NDUFS1, NDUFS3, NDUFS4, NECAP2, NECTIN1, NEDD4L, NELFCD, NES, NEU1, NF1, NFASC, NFATC4, NFIB, NFKBIA, NFRKB, NFS1, NFYC, NGLY1, NIPSNAP2, NISCH, NOC2L, NOL4, NOL4L, NOL6, NOLC1, NOMO1, NOP53, NOP56, NOTCH1, NPEPPS, NPIPA1, NPM3, NQO1, NR4A1, NRCAM, NRF1, NSD1, NSMF, NSUN2, NTPCR, NUAK1, NUAK2, NUBP1, NUBP2, NUCB1, NUDCD2, NUMA1, NUP107, NUP160, NUP214, NUP54, NUP62, NUP98, NXF1, OFD1, OGDHL, OPTN, OSBP, OSBPL7, OSBPL8, OSBPL9, OTUD5, P3H3, P4HB, PABPC1, PABPC4, PAFAH1B2, PAK1IP1, PAK3, PAM, PANK4, PAPOLA, PARD3, PAX3, PAXBP1, PBX2, PCBP2, PCBP4, PCCA, PCF11, PCGF2, PCM1, PCNT, PCNX1, PCSK7, PCYT1A, PDCD11, PDLIM4, PDRG1, PDS5A, PDXDC1, PDXK, PDZD4, PEF1, PELP1, PER1, PEX16, PEX2, PFKFB3, PFKM, PFN2, PGAP6, PGGHG, PGK1, PGM3, PGRMC1, PGS1, PHACTR3, PHC1, PHC2, PHF1, PHF2, PHF20, PHF20L1, PHF21A, PHF21B, PHF8, PHKB, PHLDB1, PHPT1, PI4K2A, PI4KA, PI4KB, PIAS2, PICALM, PIDD1, PIK3C2A, PIK3C2B, PIP4P1, PISD, PITPNM3, PKP4, PLA2G4B, PLCG1, PLEKHA4, PLEKHB2, PLEKHG1, PLEKHG2, PLEKHJ1, PLK2, PLK3, PLOD3, PLXNA2, PLXNA3, PLXNB1, PMF1, PMPCA, PMPCB, PNISR, PNN, PNP, PNPLA2, POFUT2, POGZ, POLDIP3, POLE3, POLG, POLH, POLL, POLR1C, POLR3E, POM121, POM121C, POMGNT1, POMP, POMT1, POP4, PPFIA1, PPFIA4, PPHLN1, PPIE, PPM1D, PPM1G, PPOX, PPP1CA, PPP1R12C, PPP1R15A, PPP2CA, PPP2CB, PPP2R5D, PPP6R1, PPP6R2, PPP6R3, PQBP1, PRCC, PRDM4, PRELID1, PREPL, PREX1, PRKACA, PRKAR1A, PRKAR2B, PRKCSH, PRKD2, PRKDC, PRKRIP1, PRKX, PROSER1, PRPF19, PRPF3, PRPF4, PRPF40A, PRPF8, PRRC2A, PRRC2B, PRRC2C, PSD, PSMA4, PSMA5, PSMC3, PSMC5, PSMD10, PSMD12, PSMD13, PSMD3, PSMD4, PSMD6, PSMD9, PSME3, PSRC1, PTAR1, PTBP1, PTBP2, PTCH1, PTEN, PTK7, PTOV1, PTPMT1, PTPN12, PTPN23, PTPRA, PTPRD, PTPRF, PTPRN, PTPRS, PTPRZ1, PTRH2, PUF60, PUM1, PUM2, PXDC1, PXDN, PYCR2, PYM1, QARS1, QKI, R3HDM1, R3HDM2, RAB11FIP3, RAB14, RAB1A, RAB34, RAB35, RAB4B, RAB6A, RABEP1, RABGAP1L, RACGAP1, RAD23A, RAD23B, RAD54L2, RAF1, RALY, RANBP2, RANGAP1, RAPGEF1, RBAK, RBCK1, RBFOX2, RBL2, RBM23, RBM26, RBM27, RBM33, RBM38, RBM39, RBM42, RBM5, RBM6, RBMX, RBMX2, RBPJ, RC3H1, RCC1, RCC2, REC8, REEP2, RER1, REV3L, RFC4, RFNG, RFX4, RFX7, RGMA, RHBDD2, RHBDD3, RHOT2, RIC3, RIDA, RIN1, RIPOR2, RIT1, RMP64, RNASEK, RNF126, RNF138, RNF14, RNF145, RNF185, RNF187, RNF19A, RNF2, RNF220, RNF4, RNF40, RNF44, RNH1, RNPS1, ROCK2, ROGDI, RPA1, RPA2, RPAIN, RPE, RPL10A, RPL12, RPN2, RPS21, RPS25, RPS27A, RPS27L, RPS5, RPS6KB1, RPS6KB2, RPS9, RRAD, RRAGC, RRM2B, RRN3, RRP1, RRP12, RRP8, RTCB, RTF1, RTF2, RTN4, RUBCN, RUFY3, RUNDC3A, RUSF1, SAFB, SAFB2, SAMD4B, SARAF, SART1, SBF1, SCAF1, SCAF4, SCAMP3, SCAMP4, SCAP, SCARF2, SCFD1, SCO1, SCRIB, SCYL1, SCYL2, SDAD1, SDHAF2, SDHD, SEC11A, SEC14L1, SEC16A, SEC22B, SEC23IP, SEC24A, SEC24C, SEC31A, SEC31B, SEC61A1, SECISBP2, SEL1L, SELENOH, SELENOO, SELENOS, SEMA4C, SEMA5B, SEMA6A, SENP6, SEPHS1, SEPTIN2, SEPTIN9, SERBP1, SERPINE1, SESN1, SESN2, SESN3, SETBP1, SETD1A, SETD2, SETD5, SETD7, SETDB1, SETX, SEZ6, SF1, SF3A1, SF3A3, SF3B1, SF3B2, SF3B3, SF3B6, SGPL1, SGSM2, SH3BP4, SH3BP5, SH3GLB2, SHC1, SHF, SHFL, SHMT2, SIDT2, SIK3, SIL1, SIN3B, SIPA1, SIPA1L2, SIRT1, SIRT2, SIRT3, SKA2, SKIC2, SKIC3, SLBP, SLC12A7, SLC20A2, SLC25A11, SLC25A15, SLC25A18, SLC25A25, SLC25A32, SLC25A46, SLC2A4RG, SLC36A4, SLC38A1, SLC38A2, SLC38A7, SLC39A7, SLC39A9, SLC3A2, SLC44A2, SLC71A1, SLC9A8, SLIT1, SLK, SLMAP, SLTM, SLU7, SMAD5, SMARCAD1, SMARCC1, SMARCC2, SMC1A, SMCHD1, SMG6, SMG7, SMG9, SMU1, SMYD5, SNAP23, SNAP91, SNAPC2, SNAPC4, SND1, SNRNP40, SNRNP70, SNRPA, SNRPC, SNRPN, SNU13, SNX1, SNX12, SNX19, SNX32, SNX5, SOCS7, SOD1, SORBS1, SORBS2, SPAG9, SPATA13, SPECC1, SPECC1L, SPG21, SPG7, SPIN1, SPIRE1, SPNS1, SPOUT1, SPSB3, SPTAN1, SPTBN2, SPTLC1, SQLE, SRCAP, SREBF1, SREBF2, SREK1, SRF, SRGAP3, SRP14, SRP19, SRPRA, SRRM1, SRRM2, SRRT, SRSF1, SRSF11, SRSF4, SRSF7, SS18, SS18L1, SSB, SSBP3, ST6GALNAC5, STAG2, STAM, STAT1, STAT3, STAU1, STIP1, STK11, STK11IP, STK36, STK40, STRADA, STRAP, STRIP1, STRN4, STT3B, STX4, STX5, STXBP3, SUB1, SUGP1, SULF2, SUMO3, SUPT5H, SUPT6H, SYMPK, SYN1, SYNCRIP, SYNE1, SYNE2, SYNGAP1, SYNM, SYNRG, SYT14, TAB2, TACC1, TAF1, TAF15, TAF2, TAF4, TAGLN3, TANC2, TANK, TARBP2, TARS1, TASOR, TAX1BP1, TBC1D10B, TBC1D15, TBC1D23, TBC1D25, TBC1D9B, TBKBP1, TBP, TCEAL1, TCF12, TCF20, TCF25, TCF3, TENT4A, TFCP2, TFDP2, TGFBRAP1, TGS1, THOC2, THOP1, THTPA, TIAL1, TIAM1, TIGAR, TIMM17A, TIMM23, TIMM50, TIMM9, TIMMDC1, TINF2, TLE1, TLE3, TLE4, TLN1, TM9SF4, TMBIM6, TMEM222, TMEM242, TMEM43, TMEM98, TMOD3, TNC, TNFRSF10B, TNFRSF10D, TNFRSF12A, TNIK, TNK2, TNKS, TNKS2, TNPO2, TNRC18, TNRC6C, TOLLIP, TOMM22, TOP2B, TOP3A, TOPBP1, TP53BP1, TP53I3, TPD52L2, TPM1, TPM2, TPP1, TPR, TPST1, TRA2A, TRAF7, TRAFD1, TRAK1, TRAPPC10, TRAPPC3, TRIM2, TRIM28, TRIM3, TRIM44, TRIM47, TRIM8, TRIO, TRIP12, TRIP6, TRMT1, TRMT6, TRMU, TRNAU1AP, TRO, TRPM7, TSC1, TSC2, TSLIG3A, TSPYL2, TSR1, TSR3, TSTD2, TTC17, TTC28, TTC3, TTC31, TTC33, TTC38, TTC4, TTLL3, TTLL4, TTYH1, TUBB2A, TUBGCP6, TXLNA, TXLNG, TXNRD1, U2AF2, UBA5, UBE2A, UBE2D3, UBE2K, UBE2N, UBE2Q1, UBE2V1, UBE2V2, UBE3C, UBE4A, UBE4B, UBN1, UBP1, UBQLN4, UBR1, UBR2, UBR4, UBR5, UBXN1, UBXN4, UBXN6, UBXN8, UCK1, ULK1, ULK2, UNC45A, UNC50, UNC79, UNK, UPF1, UQCC1, URB1, UROD, USE1, USF1, USF2, USP14, USP15, USP16, USP19, USP31, USP4, USP47, USP48, USP54, USP7, USP8, USP9X, USPL1, UTP6, UVSSA, VANGL2, VAPA, VARS2, VAV2, VEZF1, VEZT, VHL, VPS16, VPS26B, VPS39, VPS4B, VPS50, VPS52, VPS8, VRK3, WAC, WAPL, WARS1, WASF3, WASHC2A, WASHC5, WASL, WBP1, WBP4, WDFY3, WDR11, WDR12, WDR13, WDR19, WDR26, WDR33, WDR45B, WDR70, WDR73, WDR74, WDR82, WDR90, WHAMM, WHR1, WIPF2, WIPI2, WNK1, WSB2, XPC, XPNPEP1, XPO1, XPO6, XPOT, XRCC6, XRN2, YBX3, YIPF2, YME1L1, YTHDC1, YTHDF3, ZBTB17, ZBTB40, ZC3H18, ZC3H3, ZC3H4, ZC3H7B, ZCCHC14, ZDHHC16, ZDHHC17, ZDHHC8, ZER1, ZFAND5, ZFAND6, ZFC3H1, ZFR, ZFX, ZFYVE26, ZMAT5, ZMPSTE24, ZMYM4, ZMYM5, ZMYND8, ZNF142, ZNF177, ZNF251, ZNF263, ZNF264, ZNF274, ZNF302, ZNF333, ZNF335, ZNF33A, ZNF350, ZNF384, ZNF398, ZNF414, ZNF451, ZNF512, ZNF558, ZNF606, ZNF608, ZNF615, ZNF638, ZNF649, ZNF76, ZNF770, ZNF780B, ZNF787, ZNF84, ZNF841, ZNF92, ZRANB2, ZXDC, ZYX, ZZEF1
